Paper: PMC10586470
Source: Rummagene, which extracts columns of genes from supplementary tables. Genes are given as human symbols even where the study used another organism, and not in the table's order.

Column: ART-75-1781.nxml-Table_1-GENE; ART-75-1781-s001.xlsx-ST1A_Cis_trans-ins-Unnamed_11; ART-75-1781-s001.xlsx-ST5A_top-GWAS-hits-annotation-Supplementary_Table_5A_Genetic_variants_associated_with_circulating_sclerostin_at_genome-wide_significance
Genes (13): SUPT3H LVRN FAF1 SERPINA1 SOST TNFRSF11B RIN3 MAP3K1 B4GALNT3 TNFRSF11A PID1 TNFSF11 JAG1

Column: ART-75-1781-s001.xlsx-ST5A_top-GWAS-hits-annotation-Unnamed_1
Genes (14): PID1 SOST MAP3K1 JAG1 RIN3 TNFSF11 SUPT3H LVRN B4GALNT3 TNFRSF11A FAF1 TNFRSF11B SERPINA1 BTBD16

Column: ART-75-1781-s001.xlsx-ST9C_ProteomeWAS-Supplementary_Table_9C_Association_of_sclerostin_variants_with_other_plasma_protein_levels
Genes (70): INHBB LEPR SPRN CTRB2 FCN3 FCN2 HTR7 ENTPD5 RTN4R DDOST EPHA1 UGT1A6 TXNDC5 SERPINA1 QPCTL CHST9 WIF1 NPW HSPA5 STC1 MAGEA3 NELL1 NCF2 PIM1 CCL15 HPGD GPC6 PDCD6 ATF6B GREM2 LINGO1 TIE1 SNAP25 C1QTNF3 CCN6 NTN4 CRELD1 TK2 IAPP ARFIP2 CD14 LRRC15 H6PD SLIT2 ANGPTL1 IL18R1 LRIG1 TMX3 CBLN1 ZNF175 NPTN PTPRS SMPD1 ACP2 BMPER MET SLITRK6 TFPI DNAJB9 RPS3 UCHL1 SLC14A2 LRIG3 DCP1B AGER ADAM15 CDC42BPA MRPL33 MGAT4B JAKMIP3
